Gene lists read by software from the paper's tables and supplementary files (Rummagene). Names were converted to human gene symbols, whatever the organism studied; row order is not kept.

Genes (5): CXCL8, IL2, IL4, IL5, IL6
Column: BioProtoc-13-12-4702.pdf-0-show_in_Table_3

Paper: PMC10308192
